Paper: PMC4253429
Source: Rummagene, which extracts columns of genes from supplementary tables. Genes are given as human symbols even where the study used another organism, and not in the table's order.

Column: oncotarget-05-9214.nxml--Transcript_ID
Caption: down and up-regulated genes to their expression in control H358 cells (Tables 1 & **2**)  List of up-regulated genes in Vav1 depleted H358 cells compared to control treated cellsGNG5ITGA2EREGATXN10ZDHHC6MNS1ORC3LZNF45CKS2RB1ZNF730PRDM1KIAA0831UGCGZNF92PLEKHB2FAM73ATNFRSF10A
Genes (18): ATG14, ATXN10, CKS2, EREG, GNG5, ITGA2, MIGA1, MNS1, ORC3, PLEKHB2, PRDM1, RB1, TNFRSF10A, UGCG, ZDHHC6, ZNF45, ZNF730, ZNF92
